Source: Rummagene, which extracts columns of genes from supplementary tables. Genes are given as human symbols even where the study used another organism, and not in the table's order.

Genes (1833): CYRIA EML4 SGK3 CCSER2 UBR5 MIPOL1 TTLL4 KCNQ3 FOXN3 ABCC4 VPS13C LAMB1 BABAM2 ORC3 WDR59 TBC1D9 SH3GL3 GRAMD1B DHX9 FOXO1 MINDY2 TNRC6A SRSF4 CALD1 FAM13A SP3 TIMP2 ROR2 CALM2 BARD1 NRXN2 TDRD3 PTPRD DGKI KIRREL3 HSPA4L TBL1XR1 PTPRF OTX2 TAFA1 SMC3 SNCAIP EEA1 CHKA HELLS TRAK1 PRICKLE2 PCNX4 ANKRD26 TBC1D31 PEA15 CLMN INPP5F EHBP1 SRGAP3 P4HA1 NSD2 GNAQ CAMSAP2 AAK1 KPNA3 HS6ST3 OSBPL8 ABTB3 IFT81 POU2F1 TENM2 STAG1 PHF3 SESTD1 IMMP2L HNRNPUL1 HNRNPA2B1 PIEZO2 UTY TENM4 FRY TNPO3 NCAPG2 PPP2R5E HERC1 GOLM1 NSG2 RUFY3 SH3RF1 TBL1X CNTN3 PDE3B LRP1 ARFGEF2 FOXK1 CCND2 MDGA2 FGGY CSMD2 KCNH1 RNF130 PPFIA2 TNC SPEN EPHB1 RAPGEF6 COLEC12 GALNT10 ZNF292 DCX MKI67 RPAP2 NREP BPTF ANK2 TBCK PLD3 RETREG1 ZRANB3 GPM6A PRKAG2 KIF3A ABTB2 GTSE1 MARK1 CECR2 NOVA1 RGL1 MEMO1 TRIO DNAJC9 STIM2 RBPJ ZNF346 ZHX2 PDK3 MGAT5 ANKHD1 TTC7B CERT1 ARPP21 SCN2A RALGPS1 ATP11C SEC31A ZNF521 SGMS1 CPAP PCNX2 GBE1 BRCA1 NT5C2 LIMS1 BACH2 CADM1 CCNY MEIS1 FEZ1 PEAK1 MNAT1 SEMA6D TMF1 PDE3A ZNF608 FNBP1 VEGFA UNC13B MSH2 RUFY2 PREX1 ANLN SAMD5 SORBS1 DDAH1 FXYD6-FXYD2 IGSF11 DOCK9 SH3PXD2B PTAR1 LPIN2 KANSL3 DENND4A FLNA PRKAR2B HTR2C NELL2 ARMCX4 PAX6 ZNF682 KALRN NPAS2 BRCA2 CLMP SPTAN1 CLU KIAA0319L GRIA2 KDM4B PLCL1 PBX3 TLE4 SLC10A7 OBSCN PLCB4 RACGAP1 NUSAP1 CHAF1A NEO1 MYO1D SLF2 CD46 SFXN5 HSP90AA1 GALNT17 ARHGEF9 USP49 SPIRE1 TIAM2 PID1 PCNX1 RAPGEF4 CBFA2T2 CDH20 NUP93 CPEB3 PRRT2 ZNF827 WLS MYO5A MAML3 SYN3 ZNF254 SRSF5 KSR1 SUGCT TFDP2 DTL EXTL3 HADHB HECW1 IFT88 PPP2R3A NALF1 CELF2 MAST4 ATP2C1 LARP4B SRP54 AK4 TMTC2 FANCI NHS BCL11A ANOS1 RAP1GDS1 PLXNA4 ANO6 CFAP96 ATG7 SMARCA4 FSIP2 PRKACB NCOA6 PREPL ATP2B4 PUM2 NFE2L2 MYO6 FBXL2 PSAT1 BACH1 SMARCC2 COMMD10 NUP85 STMN2 MDM2 GPC6 MAPKBP1 IFT25 ADK MRPS6 DPYSL5 STIM1 CA12 HELZ POLQ MAST2 HNRNPU KHDRBS3 NMNAT2 PDE9A BOC AHNAK NAV3 USP13 SRPK2 MBD5 EXOC6 PPFIA4 SEL1L3 ZSWIM5 DYNC2I1 RSRP1 SHOC2 TACC3 KLHL23 CACNA2D1 DLG1 ANK3 ZNF536 PDE8A RAB1A HS6ST2 MAP2 EPC1 NFIX NDFIP1 AFAP1 ZMYND8 SYT14 AGO3 PHLPP1 XKR4 TRPS1 MAN2A1 FAM117B SLAIN1 GSE1 EML1 PAK1 ZNF423 SSH2 GPHN CLIP1 CLYBL FAM171B MBNL2 CHD2 ZC3H7A IPO9 GGA2 OSBPL1A KIF4A VIM R3HDM1 ADGRB3 MACROD2 SIL1 APP ITSN1 CENPE CACNA1B RTTN ADAM22 PLCG1 SHC3 SLCO5A1 LTBP1 PPM1E NLGN4X KCNT2 FAM171A1 WASF2 OLA1 SGIP1 PHACTR3 TOP1 PFKP NUMA1 ARHGAP35 FRMD5 TET1 WSB1 FMNL2 BCKDHB CARMIL1 LRCH1 ANKFN1 LRRTM4 PSIP1 SUCO ZBTB20 EEPD1 DZIP3 GRIP1 NLGN1 E2F7 UBE2K HIPK2 NUMB SLC20A1 EFR3B E2F3 MACF1 FANCL RBM47 PHIP THSD7A FBXL20 CSMD3 CTNND2 CLASP2 PDE1A GJC1 HECW2 SLC4A7 COP1 SRGAP1 ST6GALNAC5 TUSC3 FSD1L ROBO2 MRTFA GNG4 EIF2AK2 ATRNL1 SDK1 ANKRD44 RTKN2 CENPK SAFB2 CKAP2 SESN3 TIMP3 TPR SENP7 ZNF462 TMTC4 DNAH7 MKLN1 RAB3GAP2 EXOC4 MAP4 PHF20L1 CTDSPL2 DNAH14 KIAA1958 BAZ2B ASPH ATRN NRXN3 HOPX PRKG1 ZMIZ1 RGS7 DOK5 DIAPH2 DMTF1 FLRT2 BRD4 EXOC6B PSPC1 SLC25A36 GLS ARHGAP44 PHKB ANO10 SCD TMEM245 ATP6V0A1 KLF7 PIK3CB CDK14 EPHA5 CCP110 MTMR7 ARHGAP42 CEP89 POU3F2 TP53BP1 TEX9 DAAM1 ABLIM1 CEP126 ZFHX3 CDC14B PLCH1 CACNB4 FAM162A RNF180 FBN1 STRBP GRB10 CKAP5 CRACD ZMAT1 PIK3R3 ACVR2A KCTD8 SMC1A CGNL1 CAMK4 FRMD4A MEIS2 UBE2D2 ERBIN TRA2B ENO1 LMTK2 ATP1B2 PTPN14 SLC44A2 CDKL5 NEMP1 GRIK2 PGK1 CEP78 FOXN2 WIPF2 USP6NL S100PBP NHSL1 GMDS MCF2L RPA1 CRB1 AZIN1 ELAVL2 RAD18 SLC4A4 KMT2A SMC5 ARFIP1 PPFIA1 TIA1 PTPN4 NAA25 ST7 ARID1A CREB3L2 KLHL7 KIF21A CNR1 TASOR MLLT3 ATF7IP GNAO1 MERTK ATAD2 ABCA1 CLSTN1 KCNMA1 CHD4 COL5A1 SNAP91 SDK2 WASHC4 SCRN1 HIP1 PIGN QKI BMPR1A GNG2 RB1 UVRAG MELK TFDP1 MYOF TCF7L1 ARHGAP32 IFT172 PTPN12 POTEF HMGN3 FCHSD2 USP3 GNB4 DOP1B CEP43 SMAD9 ATP2B2 CCDC171 ELF2 CTTNBP2 FAM168A ZNF141 LHX2 ATG4B CAMKMT NSUN6 KLHL3 CDIN1 EGF SSBP2 FGF12 RGS6 KCNN3 PER3 REV3L PKD1 SPPL3 ANKRD36B COL4A6 CHN1 SRRM4 DOT1L MTR LSAMP PCNT SATB2 EPHA6 PBRM1 TUBA1A SAE1 ELOVL2 SPATA6 WDPCP SLC1A2 NTRK2 PITPNC1 KDM1A DYM MAPK8 BRIP1 ZC3H12C LDB2 CTNNA1 LDLRAD3 LIMCH1 ECT2 NR2F1 TXNIP SULF1 IQGAP2 TCF7L2 AP3B1 WASF3 BMP7 CDK17 SASH1 PLEKHG1 CCDC138 SLC35F5 YWHAZ LAMA3 RFX2 SOX2 SNRPN DOP1A NDUFAF6 MOB3B PPP3CA PDE1C PRUNE2 PJA2 HDAC8 OPCML RAPGEF2 CSTPP1 SEMA3A GRK3 ROR1 STK24 CSE1L SUPT16H ARHGAP12 CHD7 EGFR ANP32A HIVEP2 CDC27 LRRN2 CEP152 WDR7 DOCK4 SOX6 TRERF1 DCLK2 MED13L LRRC3B HK2 SLC2A3 BBX FAT1 PRELID2 GNB1 PDIA6 STK3 FRYL GAPDH KHDRBS1 SETD5 CPNE1 AHCYL2 SORBS2 RELL1 CDC14A CHEK1 PCDH9 LPP ZFPM2 ASTN1 ELP1 ROCK2 ZHX3 NCAPD3 KDM2B MED14 DGKB CKB KIF18B FANCD2 GARNL3 CIP2A PBX1 ANKRD10 FIGN RERE ATP9A EPHA3 CHSY3 PAM ACACB CARHSP1 PNN SIMC1 BTRC RIMKLB NFIA ADGRA3 SETX NEK6 MAPK10 SVIL MTCL1 PACS1 PSMG2 RNF4 OXR1 MICU2 FABP7 FAF1 EVL RBM33 SPAST FAM135A TUBA1B DZIP1 ST6GALNAC3 TAFA2 RBBP6 ACTG1 GOLIM4 PHC3 RIC1 VCL NEDD4L SPATS2L CDK18 PI4KA PTPRG SOX11 ARHGAP21 KCND2 NOTCH2 FUT8 EXOC2 SPAG16 TMEM164 WSCD1 VGLL4 IL33 SERGEF SRPK1 AIG1 SRRM2 CDKAL1 RFFL KNL1 ARGLU1 TMEM131L TMEM108 PTCD3 HNRNPK DEK DCLK1 COPA PALMD BBS4 FARS2 CLASP1 DLGAP1 MMP16 SMC6 CACHD1 NBEAL1 ENOSF1 WNK2 B3GAT2 BAZ1B PDCD4 SLC44A5 CENPF VCAN SLCO1C1 ZNF704 SLC4A10 TTLL7 ARID5B FBXL17 OSBP2 ABCD3 RGS20 DLG2 FGD4 RASA2 NUCKS1 ARL15 ARHGEF7 NISCH DACH1 TBC1D22A PTN DMD RAB11FIP2 MARK3 CRMP1 KDM3A DMXL1 FBLN7 RICTOR DKK3 NFIC TPM4 ADGRL1 LUC7L2 NUDT3 PRDM16 DIP2C INSIG2 FYB2 TBC1D1 ALMS1 BCL7C DHRS3 HYCC2 CDK5RAP2 TNIK KIF13A TASOR2 MAPK1IP1L TULP4 DOCK3 WAPL DNA2 NRCAM NR6A1 PRTG ABHD2 ZNF519 ADGRL2 GLYATL2 RB1CC1 RASSF8 RPS6KA2 RNF213 NCAM1 SH3PXD2A RFTN2 PKP4 ATRX TOP6BL LIPG NTRK3 ATOSA ST8SIA1 PDE4D LCORL HMGXB4 SLC5A3 ITFG1 HIVEP3 CNKSR2 UMAD1 KANSL1L MANBA VPS35L HMGB1 ZNF91 EXT1 ETV6 ARX PTPRM PDK1 FARP1 HS2ST1 LDLRAD4 DCBLD2 PUM1 GDI2 NEGR1 PELI2 FERMT2 AVL9 EZH2 FAM110B SPECC1L USP37 DNAAF9 SNX13 PCMTD1 FBLN1 ITGA2 BLCAP KNTC1 MTAP POLA1 SLC24A3 PRKD1 MAP7 DTNB STXBP1 PAG1 SND1 LMNB1 TKT OPHN1 SNTG1 STK33 METTL15 SSBP3 GRIA3 MAP4K5 CTNNA2 ATP8A2 PTPRS SGO2 TMEM163 VPS41 SLC38A1 ADD1 SPART ZNF326 TRPC1 CAPZA1 TMEM178B CDYL PALLD NINL JAM3 TRIM24 PEG10 SLC22A23 MAP4K4 NCKAP1 DHX32 NTM VOPP1 PPP2R2B FAM184A STK39 AUH SERINC5 TRIM9 ZNF730 SMAD3 FNDC3A DIPK2A PLCE1 DROSHA KLF12 SLC7A6 MYRIP DCC SPG7 LRRC7 PHTF2 FZD3 MCUB PIK3R1 ASAP2 ZNF718 GLG1 SYT1 SNAP25 STX8 ZEB1 PDZD8 IGF2BP3 SH3GL2 PTBP2 ATP11A ZNF804A COA1 KDM4C SMS CEP295 CNN3 NUP98 ASAP1 ID4 JAKMIP2 UGGT2 NFX1 ZSWIM6 SLA SCAPER C2CD5 PIK3C3 FHOD3 PARP1 FIRRM SIN3A CALM1 PRPF40A CCDC91 FAR1 NIN ASPM WDR41 BCL2 ZNF236 KIF11 PAK5 KCNIP1 AP3D1 PIP5K1A PHACTR2 RRM2 DAB1 BCL9 CNNM2 ERC1 MGAT4C EPC2 UBE2E1 PRKCA AMOTL1 TTC28 SCLT1 PDE10A BMPR2 RAD51B DOK6 FSTL1 EFNB2 SKA2 HP1BP3 ZNF83 CSGALNACT1 CUX2 PON2 MSI2 NBEA PTGFRN ULK2 SSX2IP PRIM2 DIAPH1 KIAA1217 ARK2C FOXP1 SLC13A3 KIAA0232 LIFR GOLGB1 PDS5B RPL37A TOX3 ESRRG SMAD5 KCNB2 GCC2 LRIG1 U2SURP DPY19L4 RANBP17 CDON CEP112 ATM LRFN5 IL1RAPL1 UBR3 C2orf42 MPDZ CASK LRP4 KAT2B FBXO22 TIAM1 KTN1 HNRNPH3 FRMD4B NCAM2 DPY19L1 SOX4 ARHGEF12 XRCC2 PCDHGA1 ZEB2 DOCK7 EHMT1 DARS1 TMEM232 LRP1B ITGB8 NUBPL BUB1B GLI2 MEF2C AGTPBP1 CSMD1 GRIK4 SUZ12 PTPRJ MACO1 GRB14 LRRTM3 ITGB1 RNF24 MPRIP DENND1A MAGED1 MEGF10 CNOT10 STOX2 CEP192 AFF2 SEMA6A KLHL22 PMS1 MITF MAP2K5 SLC2A1 NOTCH1 CIRBP TMTC1 AKAP13 PDS5A RNGTT SFMBT2 UBA6 SPATS2 MYO9B WDHD1 HEG1 CTBP2 GRIN2B NFIB NCAPG MAP2K4 N4BP2L2 DCUN1D4 AFF3 CGGBP1 DNM3 ARHGAP5 RALY VAV2 LRRC1 TUT4 NFASC SMC2 TLE1 EMC2 ERO1A USP15 BUB1 CUL4A CUL1 ANKRD36C INTU NR3C2 SEC24B EPB41L3 GAB1 CEP70 KCNH7 SIPA1L1 CADM2 CMIP EPB41L5 ADGRL3 SENP6 EBF4 FBXL7 PPM1L AEBP2 PRKDC MICAL3 MACROH2A1 CYFIP2 MAP1B PLXNA2 TNPO1 IQSEC1 CELF4 FYN SRBD1 ZNF337 PIGU DCP2 FAT3 TOP2A FTO APAF1 RTN1 CAMK2D TRPM7 CDC42BPA MAP3K20 AFDN ADAM23 KDM5B TCF4 RFC1 ZFAND6 LAMA5 CCDC14 PDZRN3 SPG11 DAPK1 FBXO11 ZBTB35 SPRED1 EZR RAD21 MIS18BP1 ROBO1 DIAPH3 LIMA1 ARMH4 ZNRF3 GALNT11 MYT1L SLC16A9 PCDH7 GAB2 DPYSL2 MAGI2 XRN2 CNTRL UTRN MFGE8 PPP1CB TMEM132B ARHGEF3 TENM3 DCAF8 CDK8 ELAVL4 REPS1 CNOT1 NNT PDLIM5 MAML2 POLE ESYT2 LRIG3 PLEKHA7 CFDP1 KIAA1549L DENND2B ENOX1 PPP1R12B PGAP1 MPHOSPH9 SDCBP SLC35F1 AFG2A DDR2 KIFAP3 ACO2 CMSS1 ITGB3BP UNC80 SNX25 APPBP2 RNF144A PLPP3 RUNX1T1 ANKRD36 POLH LDAH SH3RF3 DNMT1 PIKFYVE VWA8 SCAF11 TOP2B TCF25 TPD52L1 PCLO CMC2 HSPA5 MED12L PHACTR4 BAZ2A SNTB1 CHD3 RNF168 LNPEP BICD1 SMARCC1 APLP2 RHEB REV1 ITGA6 ITPKB MOXD1 STARD9 BLM SRSF3 ELP4 NR2C2 LONP2 MAP3K13 TLN2 CARD8 FOXG1 SLIT3 CEP290 CLIC6 ABHD3 IL6ST CLTC THSD4 RTN4 STIL SLIT2 DPYSL3 NME7 TBC1D5 NNAT EOMES NEXMIF SFPQ NLGN4Y PTMA SHTN1 PKNOX2 MOK INPP4A MTF2 ATAD5 GTF2I SPIDR IGFBP2 SOS1 PCBP2 SUGP2 SPARC CREB5 CD47 RASAL2 BMP2K PIAS2 RAI14 CEP162 BRAF XRCC5 ACER3 RIMS1 TBC1D15 COL11A1 NUP205 TTC21B SFRP1 MXI1 AGO2 FAT4 AGPS CPEB4 PHF14 TMEM184B PTPN13 CUX1 RFX7 VEZT RAD51AP1 NEDD4 HGF LRP8 FNBP1L MTHFD1L NCAPD2 FAM219A DYNC1I2 BMPR1B CLIP2 G3BP1 TMPO DYNC2H1 GLI3 SLC20A2 MYH10 SF3B1 SLC3A2 FUT9 EPB41L1 GRID1 FAM107A USP40 PTCHD4 LUC7L3 HMGA2 F3 ZFHX4 PKM ZDHHC21 NCOA2 NUCB2 NCALD MYCBP2 NAP1L1 ATG10 SCARB2 YPEL1 NPAS3 EGLN1 XRRA1 PCDHA1 NCKAP5 PRDM2 CCDC18 ERC2 NUP107 CDH23 RTN3 RALGAPA2 LIN54 RFWD3 LIG1 QSER1 ADRA1A FBXL5 UNC5D DPH6 MYO16 CYRIB HILPDA RRM1 EVI5 RBL1 APOLD1 TMBIM6 SLC8A1 ARHGAP31 CDH2 ANKS1B GMPS CHD9 YAP1 NASP VTI1A NKAIN3 MSANTD3-TMEFF1 PSD3 STAT3 GYS1 DLGAP4 FGFR2 PRKCE MTA3 TNKS2 CASP8AP2 SEC24D TCF12 POLD3 MYBL1 LINGO2 SORCS1 MIB1 CERS6 PPHLN1 PLAGL1 MTERF1 SIPA1L2 RBBP4 ESCO2 MAST1 EPHB2 NRG1 RALYL ILF3 BASP1 USO1 CCNH CNTN1 FBXO34 TMCC1 MEST TSC22D2 SANBR MID1 HDLBP NAV1 INVS ADD3 LHFPL6 PARD3B H3-3B KPNB1 SCN1A EPS8 PSAP GINS1 KLHL29 TEAD1 CBFB CPE NIPSNAP2 DIP2B HDAC9 COL21A1 ZCCHC7 RAB2A N4BP2 XPC PLEKHA8 PALS1 SEMA5B AP3S1 ETV1 CEP57L1 GPT2 MIA2 MTSS1 COL18A1 TICRR PDGFC DPYD SMCHD1 TMEM131 GULP1 GAS7 RAD54B SLC25A12 SON DOCK1 MPPED2 SLIT1 ATXN1 PCCA ATXN2 MARCKS PATJ RASGRP1 NOL4 PAFAH1B1 JAK2 KANK1 CORO1C KLHDC8A KIF2A NCOR2 HLCS STXBP6 FANCA GABRB3 NRXN1 ABL2 PTPRZ1 CFAP44 HIBCH SACS SMARCA1 HGSNAT DSCAM CIT KIDINS220 ENO2 USP34 PDE7A TTR NKAIN2 ZNF644 VRK1 LIN7A GAREM1 ZNF395 PSMD1 PHF21B PHYHIPL TNRC6C ACTR3B ORC4 SCMH1 ERBB4 AKAP6 ADD2 RORA SMARCA2 IRS2 TTLL5 AFF1 LCOR UACA PDE4B THRAP3 NDRG1 RIF1 NDC80 KMT2C PHF21A ZGRF1 DENND5B PKIA NPAT PLXDC2 NRG2 STRA6 NSMCE2 MBTPS1 SYNE2 ATR TOX CAMK1D GRID2 SCN8A TYW1 HNRNPA3 RFX3 ZNF385D ELAPOR2 RAF1 CACNA1E APPL2 FNIP2 ZMAT3 TRIM2 JMJD1C EXOC5 AHI1 TXNDC16 MBNL1 ZNF532 PCM1 MYO1E ANKRD6 CSNK1A1 SRSF10 NOS1AP HACD3 IQGAP3 TNPO2 FAM111B ADGRG1 CEP128 C21orf58 KMT5B TSHZ2 VPS45 ASXL3 HSPA9 TNRC18 MTCL2 ATP1B3 GRIA1 TAOK3 ZNF609 GAP43 STAU2 RABGAP1L STAG2 MAPK1 ARNT2 FGF13 SGSM2 MMS22L RLF RHOJ GALNT18 SORCS2 RFC3 RNF38 HSP90B1 MRC2 GLIS3 ZFAND3 AGBL4 PDIA3 TXNRD1 EPB41L2 WWOX CDC25C TRIM44 WHRN RNMT FHIP1A ADGRV1 HTT DST ARRDC3 NAALADL2 GALNT13 SHROOM3 DNAJC1 EPB41L4A FADS2 ZC2HC1A AKAP12 PPP3CC SYNE1 RAPH1 DNER MAP2K6 LAMA1 LRBA COL4A5 CHST11 PDGFD FANCC LMO3 ACTB IQGAP1 GAK EIF3E IQCJ-SCHIP1 SPECC1 SLC30A9 ADAMTS6 SEZ6L ARFGEF3 COL4A2 CENPP UBE2E2 ANKRD28 TRPM3 CACNA1A PTPRO IGF2R SLC23A2 WDR17 SMOC1 BBS2 PIP5K1B TCERG1 JAZF1 LYPLAL1 CSRNP3 CCSER1 CNTLN PFKFB4 CENPU XYLB PARD3 RSPO2 GPR39 ENAH TSPAN5 RYK HADHA NEK1 SLF1 SUMF1 VAT1L TTYH3 PRKN CELSR1 CCDC88A PRDM5 EVA1C ATN1 SLC16A10 NCAN FOXP4 HNRNPD NSRP1 MAGI1 SRGAP2 CELF1 FHIT CBX5 AUTS2 GPR137C BRWD1 CORO2B GRM5 SOX5 PREX2 CAPN7 ELAVL3 RBMX PIK3C2A ARID4B ARIH1 OSBPL6 XPR1 ZFYVE16 CENPI DDX17 GPM6B CACNB2 LAMP2 SLC1A3 SORCS3 NRF1 GOLGA4 SETBP1 KAZN MOB1B SMC4 ARID2 MYO10 LARGE1 FUS MAPRE2 RNF145 FNDC3B PKN2 PAK3 CENPC BHLHE40 PLCB1 SLC7A11 KIF1B NAA16 CLSPN AGPAT4 NCK1 SH3BGRL NUF2 PHACTR1 LNPK SAMD4A TSC22D1 APC BNIP3 CEP85L LUC7L FOXO3 GPR173 SYT11 TPX2 RGS12 TANC1 HIF3A FMN2 CDK6 STXBP5 NRG3 CAPRIN1 MDM4 IARS1 FGFR1 MASTL
Column: 41467_2025_66440_MOESM3_ESM.xlsx-Qian_et_al__Markers-gene

Genes (1219): CKB PRCP TMEM98 NDUFA7 FNBP1L HSBP1 PRDX4 PSMC3 SEZ6L2 TCEAL2 CLSTN3 RETREG2 PDLIM5 ZC2HC1A TSPAN13 SYP OLFM2 CAPZB CCNL1 GRSF1 FZD3 GNA12 CHD3 LRIG1 CSTB BSG CSRNP1 PEA15 VCAM1 MRPL51 SMOC1 NFIA DCLK1 ADCY2 SPON1 GTSE1 CTNNB1 CYSTM1 ELAVL4 SLC16A1 PTTG1 BEX1 HSP90B1 HIGD1A TUBB4B NLGN4X FZD7 SOX11 SRSF3 NADK2 ANAPC11 PPIB TMSB15A TRIM28 KIAA0319L VAT1 ATP5MF GABBR2 HSPA5 SRP14 RAB9A CLSTN1 DENND2B RUFY3 TNC SGO2 RBMX ADH5 DDX24 MPDZ APC FOS SNRPB RAB5A NFE2L1 TTYH1 EMC7 SMC3 LAMP1 TGFB2 VDAC3 GPX1 PSENEN NR2F2 SYT11 PCNA SCD LAMTOR1 APCDD1 STXBP1 C14orf132 EGR1 DCXR PSAP METAP2 MEGF10 KIF5C SFPQ THRA CELF4 TACC1 OBSL1 NIPSNAP2 WNT7B SOX21 SNN KPNA2 ARL6IP1 CYRIA LGALS1 ZIC1 FKBP2 PHGDH IVNS1ABP TXN2 EGFR FAM181B CADM1 HSPA9 PID1 KCNIP1 SLC17A7 MAGED1 AKIRIN1 UBL5 SPINT2 NEO1 HNRNPF CD200 EDNRB MCM4 APH1A FAM171B NRXN1 GNAO1 CALM3 SLC2A1 HMGB2 ZNF91 CDCA8 SELENOW NRBP2 SDC3 NOTCH3 PCDH7 JAM2 RAP2A TXNDC12 ARL6IP5 ADAM9 INPPL1 SELENON NDUFC1 NECAP1 EIF4H POLR2L TTC3 H4C3 FABP5 NPAS3 NOVA1 PSIP1 SH3GLB1 PLS3 LMBRD1 ALCAM CPNE2 SEZ6L ATP2B4 MESD GULP1 SH3PXD2B AGRN H2AX PARP1 SPRED1 KIF21B GOLM1 POLR2J KIF11 TPX2 HNRNPM RPN2 FTL NDUFB5 SLC3A2 CCDC34 CLU TM2D3 BEX2 CD9 P4HB DBF4 C1orf54 CCNB1 LAPTM4A KLHDC8A USP1 ITM2B IFNAR1 SNRPE TSPAN6 ARX ETV1 PRDX6 ZFP36L2 TIPARP NHLH1 CA12 HSPD1 DCHS1 DPP6 CADM3 RHOBTB3 ENHO CORO2B EFNB1 SHTN1 SOX9 FERMT2 SOX4 ASPH LINGO1 APP ISLR2 BLVRB EWSR1 KIF22 CTSB DAZAP2 TRIM8 NUSAP1 BAALC IDS ABI1 ARL8B GPC1 HSDL2 GPC2 SHISA4 HMGB1 SSBP2 SCN3B SNCAIP PRDX3 HS6ST2 PRDX5 DNASE2 NSG1 PFKL NPEPPS RHOC KIF15 PAK3 NECTIN2 PDCD6 CENPV YWHAZ EPHB1 ACO2 NUCKS1 GMNN KAT2B TRMT5 KIFAP3 TCF4 BZW2 CDH2 EMP3 NES S100A13 CUTA BMP7 CD276 ABAT SLC4A4 ATRAID NTS LRPAP1 PCDH10 TYMS BTG1 TUBB4A LSAMP ELAVL3 FNBP1 SAT1 RTL8C DDAH2 EMC10 SERINC1 SNX3 YBX3 DTNA ASPM HP1BP3 ZYX PUF60 ST13 GRINA SELENOK SLC1A3 CRABP1 UBE2T TERF2IP CUX1 LEPROT HADHA GPM6B PCDH9 PON2 HNRNPL MEIS2 DBN1 MACF1 DYNLRB1 HMGN1 SCARB2 ADD3 GNB1 CTSD KCTD20 ZFP36 NDFIP1 WWC1 PIMREG TOLLIP ATP6V0A1 ECI2 ARLN PTPRF ASAH1 ATP1A3 SCAMP5 PPP3CB VGLL4 NFE2L2 HES6 CPEB4 KIF3C ALDH2 PAX6 SRSF10 ARHGAP21 SERPINH1 ATP6AP2 AGT GABARAPL2 SCAMP1 PHYHIPL TMBIM6 TMCO1 TUBB2A ATP6V0B HIP1 ENOPH1 BORCS7 S100A16 ALDH7A1 TMED10 CELSR2 TBR1 EDIL3 PLOD1 HEXA PHAX HCFC1R1 ANP32B CSPG5 CAMKV HTRA1 C2orf72 LMNA MYEF2 NRCAM EEF1D DLG5 CDH4 RCN1 AP3D1 MEAF6 H1-0 FAM89A H2AZ1 FBLN5 FOSB LRRN2 AP2B1 MYO10 ALDH3A2 ATP1A2 CXADR TIMM8B RDH11 SDC2 SNRPG MYO6 GANAB CHD7 PSMB2 STMN1 TIMP2 CD59 EPN2 MATCAP1 IFI27L2 LIFR C8orf33 TMED4 PAICS IVD TPP1 PDLIM3 SPART FRMD4A HMGB3 CDC42 TAGLN3 FABP7 PLTP RNF141 GNG2 PCLAF CTSL RRAGC TMBIM4 MEST TOB2 OAT TRA2B ILF2 ORC6 NEFM RAN SMAP2 RNF13 TRIM9 GAPDH NSG2 SHMT2 HNRNPA2B1 B3GAT1 LIPA DHRS7 SOX2 STK39 UCHL1 JPT1 TSPAN18 ROMO1 NRN1 KIF4A ACTR2 CBX1 NFIB WDR1 TCF12 SCRN1 FSTL1 TAX1BP1 GNAI2 SPARC TMSB10 SPOCK2 NXPH4 CDK5R1 GSN AURKA NDRG4 DPYSL3 ATCAY TEAD1 C1orf198 YWHAH CKS2 NCAM1 PFN1 OLIG2 FJX1 SLC44A2 XPR1 ILF3 CHPT1 KCNN3 JUNB NF1 LGALS3BP DDAH1 LRP10 JUND ZNHIT1 HMGN3 CD63 ABHD2 GLUD1 ELOVL2 MLC1 HES1 SESN3 RRM1 SCAP PDPN AKAP9 CKAP2 ADD1 SH3BGRL NR2F1 VAMP2 TCEA1 DEK NSD2 PSAT1 MLEC CHPF CPLX1 NRXN2 METRN HEATR5A INA CLIC1 TECR CRMP1 ATP6V1G1 CYB5A NASP PLEC PIK3C2A GATAD1 UBB KIF1A PRC1 AURKB TUBA1B BIRC5 TCF25 CKAP2L SMPD1 GPRC5B DYNC1I2 SYT4 UBE2C EEF1B2 SUN2 SHC2 CBX5 RAB5C IGFBP5 SV2A BCL11B RFX3 MAPK1IP1L SKA2 CALM2 HK1 PBX1 CRISPLD1 SOX3 PKM TMEM59L HNRNPUL1 PHIP CALR DST CNIH2 ID2 NPM1 HNRNPDL TMEM47 MYL6 FUS CLASP2 SQSTM1 GJA1 AKT2 IRX2 SMIM30 OLFM1 MT2A GABRB3 GLG1 BUB3 DLGAP5 BCL11A REEP2 PLP1 NDUFS6 SSRP1 PRXL2A TUG1 TXN SMC4 UBXN4 ATP6V1B2 HDGF GNPTG NFIC SNCA WDR83OS BOC ST8SIA1 DHTKD1 YWHAG STMN2 STC2 MAGED2 CXCR4 ARHGEF10L DPYSL2 RUNDC3A VAT1L SALL2 HNRNPR CLNS1A TSPAN5 ZNF503 DCTN6 SCG3 CLDND1 SNRPD1 HNRNPU BAG3 PAFAH1B3 CAPNS1 SMARCD3 MCM7 DMRTA2 MAP1B VIM CDC20 CNTNAP2 EZH2 SPECC1 RPS27L HES5 BNIP3 TP53I11 CAPN2 RTN1 ATAT1 IRX1 FAT1 SMC2 UBL3 APMAP FBL WASF1 C6orf62 ADD2 GOLIM4 KIDINS220 MYL12A NME4 TMEM147 COTL1 YWHAB TUBB PPP2R5B PLXNB2 MTURN DDX17 ENC1 GLTP PTN ITPKB PDIA3 GOLGA4 SAT2 AASDHPPT SBK1 ALDH5A1 RAD51AP1 CAMK2B CNDP2 NDUFA5 VEGFA NEK6 TAGLN2 PSME1 SGSM2 LBR HERPUD1 NOTCH2 CKS1B PREX1 CNN3 DCX TROAP DLG4 CEP170 HNRNPA3 ADAMTS3 NONO MSI2 SCAF11 SAE1 STMN4 PBXIP1 ZBTB18 NREP RANGAP1 GLIS3 TLN1 QKI RAB3GAP2 L1CAM CAMK2G KIF5B BBX RBFOX2 ALDH9A1 NELL2 FLOT2 FYN MKI67 CPE PLPP3 FAT3 CCNA2 NT5DC2 PHPT1 BCAN TMEM35A DAD1 NDUFC2 PTBP1 MDH1 PKIA KIF3A HMGN2 SARAF MAD2L1 NAP1L1 CALU SAMD4B CTNND1 SYT1 IGSF3 RBBP7 SERPINE2 TTK GRN TMEM129 FAM107A GM2A REV3L CENPK NDUFB3 GALNT1 UROD NUDT3 ZFAND3 TSPYL4 TUBB3 GLUL MAPT SPTBN1 PPP2CB MFGE8 DBI CCNB2 APLP1 LLGL1 LIMA1 PFN2 ERG28 CDK1 URM1 PAM CADM2 HMGCS1 GTF2H5 OST4 NDRG2 CLPTM1 LHX2 APOE NLRP1 MEF2C PI15 ATP1B2 UBE2H TMEM205 ZWINT MAD2L2 COL4A2 PHLDA1 CSRP2 CSTPP1 DACH1 ACADVL MPC1 TRAF4 CORO1C CELSR1 BCAP31 LRP1 CLTC FHL1 SIRT2 PTPRD CHRDL1 SC5D FOXM1 PRNP IL17RD CCND2 TPM4 FEZ2 CMIP TOP2A CDO1 VEGFB MGST1 PDE1A CCL2 LAMB2 FIBIN TIMM13 SPRY2 NCAPG PTPRA RASSF2 PTPRS IRS2 S1PR1 RRM2 LMO4 B2M PTPRZ1 BDH2 SOX6 TSPAN7 CSDE1 HACD3 ATP6V1A NAT14 VCL ALDH6A1 CTNND2 KLC1 ACTN4 GLCCI1 SPAG9 NOTCH1 ATAD2 CCSAP EPHB3 DAG1 GRIA1 BTG3 NKAIN4 IDH2 HSD17B12 SPTAN1 SORBS3 DENND5A CYB5R3 P4HA1 RSU1 TUBA1A LRRC58 CDC42EP1 AHCYL1 HIPK2 ZFAND6 CHMP4B PDLIM7 COX7A2 MAP2 G6PC3 MXI1 DPYSL5 FGFR1 RHOQ GPM6A CSNK1D DYNLL1 GDI2 LAMA4 HSPB1 BAX ECT2 ADGRB2 NDUFA11 ATN1 CALD1 ID4 TFPI NEUROD2 ZMAT3 HNRNPD SEMA5B SLC1A4 CELF1 FAM234A RAB6B ZEB1 MCL1 NEDD9 PMP2 EXTL3 PNRC2 PGM2L1 PGM1 FKBP10 ARHGAP33 AGPAT5 ENAH KIF20B MSN FGFBP3 BASP1 APLP2 ATP1B1 CARHSP1 ARF3 SPATS2L ASPNAT LIX1L MLF1 KCND3 ENO1 SRSF1 PGRMC1 KPNB1 POLR2G HNRNPH1 ATP5IF1 SFXN5 FXYD6 CAMK2N1 RAB3A CNTFR SOD1 ITM2C IFITM3 H2AZ2 CELF5 IGFBP2 CIB1 MAZ ATP6V0E1 LAMTOR4 BRD7 EOMES SPAG16 FEZF2 HNRNPA1 HNRNPAB CDK4 NCALD PDIA6 CDK5RAP3 UBE2E1 GINM1 MACROH2A1 RPS6 ENO2 WASF2 BLCAP MTSS1 EZR SNX5 SRPK2 SRSF2 DTX4 PRDX1 NCSTN PALLD LAPTM4B ARHGEF7 COX8A TCF3 RTN4 SEZ6 RAB7A SPCS2 MZT2B RRAGD PNMA2 LDHB C6orf89 ARHGAP5 ANKS1B UBALD2 NDC80 MRC2 SPARCL1 GSTP1 CST3 MDK CELF3 NBEA NCAPD2 KLF6 POMP COA3 NCAN USP16 MARCKS PGK1 IRF2BPL PLAAT3 RAC1 VSTM2L ARID5B DKK3 DSTN TMEM87A HADHB ATP6AP1 GLIPR2 DUT SLC39A1 SERF2 GPT2 F3 SLC22A17 MAPK1 RAB18 CREB5 PMF1 MPPED2 LPCAT1 STIM1 PDE4B HJURP SOX1 DAAM1 C1orf21 PLIN3 JUN PTTG1IP TMEM9B ANXA5 NBPF10 MTSS2 DENND5B WIPF2 S100B DNAJB2 DCLK2 STAT3 GNG4 PROX1 CDKN2D SRI GNS SYNCRIP MAGT1 ILK TMPO RAD21 CHMP2B NUCB1 DGCR2 LYRM2 TRMT112 TM9SF3 ACTN1 KIF2C PPFIA2 CADM4 LITAF NSMF ARHGEF6 TMT1A LMO3 WLS RHOA PTGDS HNRNPK RAC3 PAG1 PPT1 GNG12 TAB2 COX6C DARS1 SOX8 PRR11 TSPAN11 ZFP36L1 MT3 SLITRK2 CDC42EP4 COL6A1 NUP62 ANP32E MAGI1 P3H4 MAPRE3 MAPK8IP1 SDCBP CTNNA1 FGFR3 FEZ1 KIF1B KIF3B SFRP1 QPRT GRIA2 PIK3R1 PBK TRIB2 SERP1 SCP2 NPC2 KIFC1 KIF18B MLLT11 CDKN1A DDX3X ITGB5 RDX TCEAL5 AQP4 AK4 SNRPF TSPAN14 TCEAL9 LRRN3 CANX TACC3 MASP1 MDFI PPP3CA MEGF8 SLC38A2 SH3GL1 SGO1 GSTA4 DDR1 SCD5 CCN1 FAM120A HSPE1 LPL PCLO CD81 CRYL1 PJA2 BHLHE22 SCRG1 CD151 SEMA6A ADAM17 TIMP3 RGMA CKAP5 CENPE TPI1 SEC11C NUF2 NTRK2 SEMA6D ITGB8 MEX3A GNG5 KHDRBS1 PRKACB RHBDD2 NEUROD6 CNP DPP7 ADCYAP1R1 FAM162A PPP2R5C POLR2F CENPF COL4A5 CBR1 SSR3 TSPAN3 CD82 OLIG1 EMX2 STMN3 SLIT2 RACGAP1 WDR6 GOLM2 SYNE2 FBXO5 ERF MMP16 ANXA6 ANGPTL2 GLO1 PLK1 TMEM123 SVBP SBDS SNAP25 CENPU SEC11A CAMK2D PSMD7 GAP43 MAPRE2 RCOR2 GPR155 RAB31 COPS8 THSD7A MRFAP1 ADGRG1 DNPH1 IQSEC1 CDC25B HNRNPA0 TIMMDC1 TTYH3 DLL3 GABBR1 LMNB1 LAMP2 ATP6V1G2 ATF5
Column: 41467_2025_66440_MOESM3_ESM.xlsx-Yoon_et_al__Markers-gene

Genes (1148): KLF7 EIF3A RTKN2 FKBP8 SELENOW CTSF CD99 GEM KLHDC8B IFI27L2 MANF CALD1 PFN1 CALM3 DKK3 CEP15 ATAD2 SNAP25 NDE1 TIMP3 TRIM24 SLC22A17 ZIC1 RUNX1T1 SCRG1 RAC3 PUM2 MT-ND4 MAGED1 TMEM9B GPR137B TCF4 SMC5 KIF2A PPA1 GLO1 PBX3 NFYB CUEDC2 TUBA1B TTK DEK PFN2 PIMREG SF3B1 KIF5B IGF2BP2 HTR2C NFIB PAICS ARL4D MPPED2 TTC9B CPE MT-ATP6 MCM7 CALM1 RHOA PSPH TUBB4B ITM2C PAX6 SELENOK EIF2S2 CHID1 FRZB SSBP2 CCDC34 NUP37 KIFC1 NDUFA3 CEBPD EDNRB GNB4 H1-4 APP FUBP1 METRN AURKB HES6 ZWINT RHNO1 SNCAIP GLIPR2 SMC1A BAZ1B ZFR ALDH7A1 SMIM20 GSN KNSTRN SAT1 CST3 SYNPR TMEM9 UBE2E3 ELAVL1 DCAF7 SEZ6L2 XRCC6 ZFYVE16 EMP3 PLP2 GCC2 RAN MPDZ TCEAL2 PRKDC PTMS ZNF821 SERPINH1 SEC11A HPCAL1 MXD3 UBR5 NOVA1 SQSTM1 TACC3 SPATS2 ANXA5 NRXN1 COPE OST4 TPPP3 ATP1B1 DHRS7 HNRNPR IL13RA2 PDLIM7 DGUOK RAB13 KMT5A CNTRL CHCHD3 PRCP RPA3 IGFBP4 GLUD1 ZFP36L1 S100A16 PTGDS TCEAL9 NEUROD2 RERE ELAVL3 GRB2 ATP6V1G2 H3-3B PBK CA2 HNRNPF CCN1 PEA15 PTPRZ1 BZW2 HSPA2 INA GNG2 JAM2 TYMS LSM4 DUSP26 PGM2L1 PCBD1 SSRP1 PITHD1 TARS1 SYT1 PTAR1 RCAN1 CDCA3 POLR2L FGFR1 ATF4 CENPF MATR3 CIB1 CD164 CHL1 CD151 RPL12 SH3BP5 RTL8C CMC2 ANXA6 CRABP2 SAE1 RAP1B MIS18A MYEF2 CHCHD10 CD47 NFE2L2 ESD NR2F1 CHD9 SYNCRIP GDAP1L1 TIMP2 H1-10 PGLS ZIC4 ANKRD12 ATP6V0E1 KIF15 SNCA MYL6 SOCS3 CALR GSTP1 DCX FXYD1 SGO2 MTHFD2 IGSF21 FOS PLS3 EHBP1 JUNB ASCL1 BASP1 PTTG1 HDAC2 MTCH1 CCNI SLC38A1 CCNH ADGRG1 COPS8 CCDC80 RAD51AP1 KIF22 KIF20A DYNC1LI1 PRDX6 ARPC5 TMEM123 ID4 HAT1 PLTP ODF2 KCNIP1 BUB1 NBPF1 TMBIM6 PAFAH1B3 CDH8 RBMX TUBA1A SH3BGRL3 TCF25 CTSB GPC4 CDC42 ATAT1 CHPF GPC2 TPP1 HOPX BTG2 HES4 DLK1 MARCKS HNRNPA0 GAP43 EEF1AKMT2 SCG2 RUFY3 HSP90AA1 PYCR1 HSDL2 TROAP HEXA LMNA CYCS INSIG1 NUCKS1 SRPK2 TPM4 UPF3B CCDC18 SKA3 NR2F2 RPA2 EXOSC8 TPD52L1 DCXR LITAF TMEM47 ENAH CCNA1 DPYSL3 CSTPP1 CHD1 VMP1 NSD2 MAP2 MAP4 PAK3 EIF4G2 TRIM2 SPAG5 FKBP2 CEP350 TUBB2A EIF2AK2 KIF23 CPNE1 SDHC RBM4 TCEAL7 MAP1LC3B QPRT GNG11 CD44 TXNDC12 CENPW CDK5RAP2 LSM5 ARHGAP21 CAND1 H4C3 KMT2A NES IQGAP2 PLD3 GDI2 HIGD1A OLFM1 PDLIM2 CEP135 TENT5A COA4 H2AZ2 CENPE MAP1B DDX39A CNTNAP2 NDUFA5 TMEM147 REXO2 RAB33A DNAJB1 PBX1 HSD17B11 SLC1A3 HMGB2 CTDSPL2 SMC2 CCDC112 CTSD GPM6B SORT1 CTSA MRPS6 TMSB15A RANGRF CBR1 PPIB NDRG2 PLAAT3 KAT6B POLR2G IP6K2 SELENOP TSC22D4 SOX11 DLGAP5 SYNE2 RFK SSR3 SERPINF1 HMGN3 KMT2E PFDN2 ZNF503 CYSTM1 S100A6 MGME1 LRPAP1 CEP57L1 MRFAP1 SERF2 CBS DOK5 MDH1 GNAI2 TSPAN7 TOP1 ATP1A2 ZEB1 CKS2 GTSE1 RAB2A CEP70 TEX30 ASPM CCNB2 ZNF385D TUBB2B ATRAID COL4A5 MMADHC LCORL BUB1B CSTB TUBG1 ECEL1 ATF7IP SELENOM TIPRL EFNB3 DCP2 FNBP1L CBX5 SKA2 GDPD2 PHF14 SCP2 UBE2S KIF5C TUBB TSC22D3 SLC32A1 IFI6 ETFB SMC4 NEK2 BTF3L4 C12orf75 SRSF3 PPP1CC PHIP PHYHIPL BTG3 PGRMC1 RPL31 EPRS1 GPC3 ALDH2 CCAR1 ECI2 CD200 MDFI YWHAE FILIP1 LSM14A TSPAN3 MACROH2A2 RNASEH2B SPARCL1 UBL5 GULP1 SCRN1 PDIA6 TMEM230 ZNF428 ARL13B MEIS2 RBBP7 CHMP2A TMEM98 ITGB8 ALDH9A1 SMARCC1 OTX2 CENPC FCGRT SETD2 DNAJB6 GSPT1 CKAP5 EMC2 GAD2 SUGP2 NUCB1 CRISPLD1 SNRPB MYO10 NCALD RBFOX2 BPTF MKI67 KIF20B TLE1 PALMD MT3 ATP2B1 KIDINS220 FABP7 TJP1 HP1BP3 SERPING1 BST2 PPP1R12A CCND2 CEP97 ITGB1BP1 G6PC3 SHTN1 DECR1 COL1A2 IDS CD46 PCDH9 SERPINB6 FOXP2 SSPN ERGIC3 CEBPG PPP2R1A RHOBTB3 DDR1 HIGD2A NSMCE4A CIP2A TMEM35A SRI GFAP PHGDH EIF4EBP1 PLPP3 GNG5 MAPK10 ZFP36 RGMA CXCL14 HSPA1A HNRNPDL EEF1D NUDCD2 ZNF638 ACAA1 NMU ACTR10 CSE1L ECH1 FEN1 SOX2 KIF4A PLEKHB1 HNRNPA2B1 BTBD17 LIMA1 GINM1 VAT1L SFRP1 SVBP BDH2 CD59 RNASEH2A SCD5 TCP1 ACOT7 HACD3 MDK SCG3 LMO1 IARS1 LAMTOR4 RRM2 TGIF1 NLRP1 HMMR FXR1 TECR CNRIP1 SLC75A1 GPX1 GNB2 TAC1 RBIS NUF2 FOXP1 IGFBP2 FHL1 ISG15 YARS1 H2AX MT-CYB TUBB6 EMC9 LHFPL6 FERMT2 H2AZ1 OIP5 ARLN BARD1 NPC2 ECT2 GPSM2 IDH1 GAS2L3 RASSF1 CCDC184 UBB SERINC2 CDKN1B IFITM3 NSG2 LBR CCNA2 BEX1 LEPROT ATP1B2 ROCK2 NUP93 S100B PRC1 LRRC3B HNRNPA1 CDKN3 ENC1 LMAN2 USP1 NDUFB5 ID3 SH3BGRL ZC3H15 CIBAR1 ATAD5 SLC1A5 PCLAF CDC27 RDX YWHAZ SPDL1 ORC6 SRSF7 TIMP1 GSTA4 CARS1 TMED4 YEATS4 DCTN3 H1-5 SMARCA4 TCEAL5 AP1S1 CDC42EP4 HADHB TRA2B CALU H1-0 RPN2 CENPV MZT1 GOLM1 APOE PSIP1 SNX5 ARL6IP6 ZC3H7A TMPO MPC1 ENO1 CBX1 LGALS3 STMN1 NFIA WFIKKN2 RACGAP1 GATM PCMT1 NTM TAGLN2 CYB5R3 TPRKB HSPB1 TTC3 KIF18A RPS27L RPS6 HMGN1 GPT2 FBXO32 RHOC TMEM59L SEMA6A TM7SF2 HLA-A EZR FABP5 EGR1 IKBIP S100A10 BLCAP OSTC STXBP1 SNX3 HLA-B BEX5 G2E3 PRR11 STMN3 PCSK1N CSRP2 TNPO1 PNMA1 LY6H TPGS2 YWHAB ILK TPR KRT18 CRMP1 CRYL1 APH1A DEPDC1B VAMP2 CA12 CETN2 GYG1 ANKRD46 PLK2 EWSR1 BCAN DMRTA2 CENPN NECAP1 MCUB CLU TPI1 MORN2 PFKL SOD3 IFITM2 CD9 RRM1 ATP5MC2 XPOT SERPINE2 TMEM179B KIF14 WDR48 MLLT10 PLK1 HES1 IFI44L THRA HMGB3 GSTK1 DMBX1 FBLN1 MIS18BP1 PRSS12 LAPTM4B KIF3A TMEM205 MARCKSL1 KHDRBS1 CELF4 SLC13A4 CENPU ANP32E CXCR4 DAZAP2 PDIA4 LHX2 KNL1 NEUROD6 VAMP5 GRN GPX7 CCND1 CCDC14 MED30 CREB5 TRPM3 SPTSSA CDC25B NDFIP1 PON2 LMNB1 MRPL51 VCAN DIAPH3 GCSH SMIM14 XPO1 NRN1 MID1IP1 RFX4 C1orf52 FEZ1 CDCA5 BEX2 DESI2 APLP1 MT-ND3 CAMTA1 HSD17B12 SCAF11 ACO2 B3GAT2 MELK BIRC5 DBI GSK3B RBP1 TLCD3B PDLIM3 BSG PEG10 DARS1 H1-2 DHFR MASP1 HJURP LAMTOR1 TCIM TSPAN5 UBE2T TMSB10 NELFE VRK1 PSME2 PTN TMED10 PHLDA1 CHRDL1 CDCA4 UBE3A VOPP1 MYL12A CTNNAL1 KIF2C NKAIN3 HNRNPUL1 LRR1 ANKRD11 FZD3 HSP90B1 AQP1 QKI RAB3A AURKA MGST1 HMGN2 RNF26 PSRC1 DNPH1 NCAPH SUPT16H FIBIN NSD3 C1orf54 STMN4 CDCA2 OCIAD2 CCT5 CKAP2 FBXO5 LUC7L3 WAPL DNMT1 NCAM1 ANXA2 PRXL2A G3BP1 SDCBP CLDN5 TNFRSF1A RAB6A CITED2 ATP1A3 H1-3 ID1 VIM ASNS KIF11 NIPSNAP2 CHGB DAAM1 RABAC1 MEAF6 ID2 GRHPR CNTLN HNRNPA3 GNAO1 GNG12 BLVRB EMX2 IGFBP7 LAMP2 HNRNPD NARS1 COL6A1 DNASE2 TM2D3 CALCOCO2 MAPT CDKN2D COL6A2 SAXO6 RGS17 SGO1 JPT1 CTSL SACK1D TAGLN3 IER3 BAALC CEP57 PARP1 EPAS1 NTRK2 PODXL2 CKS1B RAB3C RUVBL2 PPT1 SCLT1 PSAT1 CLASP2 PIR MSN CA14 LGALS3BP RIDA MKRN1 SMARCA5 NUP35 HSPA5 KPNB1 CNN3 LARS1 SMIM29 MACROH2A1 HNRNPM CDCA8 TSPAN13 CDC20 ANLN RCN1 RFC4 VEZF1 CENPA TIMMDC1 CCNB1 ILF2 TOMM7 RTN1 NENF BMP4 H3-3A SFPQ SDC2 PCP4 SV2A SPARC HMGB1 NINJ1 GRIA2 SPAG16 FKBP10 SNAPC3 MEX3A RHEB PSAP ABCA8 PDLIM4 DTYMK NME3 UBE2D2 CYP27A1 P3H4 GMNN PLP1 GPM6A PSME1 BRCA2 NASP SEC11C PALLD BRD8 TMEM170A MLLT11 LRP10 MESD CBX3 CKAP2L CEP78 BUB3 RARRES2 DBF4 CDK1 NAP1L1 ITM2B HAUS6 TSPAN6 CKB MND1 GATA3 ESCO2 SCG5 STMN2 VCAM1 NIPBL RTN3 CCDC88A ARID4A ARL6IP1 RTN4 SMC3 CEP170 TTYH1 EIF1B DPP7 NME4 GDI1 CPNE3 PCNA DDIT4 NUSAP1 MSI2 WLS GNG3 PPP2R5C CLNS1A NEFM HLA-C SOX4 RNF130 GTF2I CLIC1 TBCB LGALS1 RPL39L YES1 IFT81 ARHGAP11A DNAJC9 PKN2 NCAPG ASRGL1 SEC63 DUSP4 MAD2L2 FJX1 CENPK DNER LAMP1 PBXIP1 KPNA2 RNF187 UCHL1 USP11 AASDHPPT POC1A EMC10 AKAP9 GLUL PKIA TERF2IP CTNNB1 FSTL1 NREP CDKN2C CENPM TTR DYNC1H1 GRINA KIFAP3 DEPDC1 FOLR1 ASPH PCM1 OBSL1 SOX3 CNIH4 SREK1 SYPL1 HDDC2 G3BP2 SOX9 STAT3 RANBP1 NDC80 MAPRE3 PRDX4 SPOCK2 EZH2 BBX BAZ1A PIN1 FAM81B MAD2L1 TOP2A MFGE8 ZFP36L2 PDLIM5 CTNNA1 SPC25 HERPUD1 B2M NAP1L3 YWHAG CNP HSPE1 QSER1 NUDT5 COL4A6 MT-ND2 NUDT4 ZC2HC1A GAD1 UBE2C FBLN5 RAD21 CXADR ACADVL SMARCA2 CDO1 TAPBP NSG1 SMIM30 GMPS HMG20B ELAVL4 ENO2 TPX2 CDT1 YWHAH CD63 BCKDHB IPO5 ITGAE SNX10 HLA-E RNF13 NEDD1 TFPI2 KTN1 KLC1 IGF1 CLIC4 CRYGD ABRACL NICOL1 HNRNPU JADE1 PRDX1 TMEM14C CENPH SHMT2 MITF
Column: 41467_2025_66440_MOESM3_ESM.xlsx-Xiang_et_al__Markers-gene

Paper: PMC12728168 (part 1 of 2)
